Paper: PMC8055798
Source: Rummagene, which extracts columns of genes from supplementary tables. Genes are given as human symbols even where the study used another organism, and not in the table's order.

Column: bsr-41-bsr20210328.nxml--Correlated_Gene
Caption: is involved in the regulation of proinflammatory cytokines, the underlying mechanisms require further investigation (**Table 1**)  Co-expressed genes of RBP4 in HCC based on TCGA cohortRIDASLC27A5HAGHAZGP1LDHDPCK2GCDHDCXRGPTQDPR
Genes (10): AZGP1, DCXR, GCDH, GPT, HAGH, LDHD, PCK2, QDPR, RIDA, SLC27A5
